Paper: PMC7215178
Gene lists read by software from the paper's tables and supplementary files (Rummagene). Names were converted to human gene symbols, whatever the organism studied; row order is not kept.

Column: main.nxml--Run; mmc1.docx-1-Formulation
Caption: 82.63 ± 7.13 mg and 0.24 ± 0.02 to 0.42 ± 0.05 mm, respectively, **Table 3**  Characterization and equilibrium moisture uptake of dapoxetine hydrochloride instantly dissolving buccal films prepared according 32 full factorial designF1F2F3F4F5F6F7F8F9
Genes (7): F3, ATP5PF, F8, F5, F9, F7, F2
